Paper: PMC12190196
Gene lists read by software from the paper's tables and supplementary files (Rummagene). Names were converted to human gene symbols, whatever the organism studied; row order is not kept.

Column: biomolecules-15-00759.nxml-Table_1-Primer
Genes (13): CYP11A1, CYP19A1, ATG5, CIRBP, CYP1A1, MT-CO2, CYP1B1, STAR, MAP1LC3B, PTX3, TNFAIP6, CYP17A1, HAS2
